Paper: PMC3706599
Source: Rummagene, which extracts columns of genes from supplementary tables. Genes are given as human symbols even where the study used another organism, and not in the table's order.

Column: pone.0068288.s001.xls-S1-Unnamed_4
Caption: We used the same published data sets, available as Tables S1 and S2 in **File S1**  Tables S1–Table S14. Table S1 in File S1 - Rank Product analysis in proteomics dataset, enriched in invasive phenotype (early generation). Table S2 in File S1 - Rank Product analysis in proteomics dataset, enriched in angiogenic phenotype (late generation). Table S3 in File S1 - Rank Product analysis in transcriptomics dataset, enriched in invasive phenotype (early generation). Table S4 in File S1 - Rank Product analysis in transcriptomics dataset, enriched in angiogenic phenotype (late generation). Table S5 in File S1 - GO Overrepresentation analysis in proteomics dataset, enriched in invasive phenotype (early generation). Table S6 in File S1 - GO Overrepresentation analysis in proteomics dataset, enriched in angiogenic phenotype (late generation). Table S7 in File S1 - GO Overrepresentation analysis in transcriptomics dataset, enriched in invasive phenotype (early generation). Table S8 in File S1 - GO Overrepresentation analysis in transcriptomics dataset, enriched in angiogenic phenotype (late generation). Table S9 in File S1 - GO GSEA in proteomics dataset, enriched in invasive phenotype (early generation). Table S10 in File S1 - GO GSEA in proteomics dataset, enriched in angiogenic phenotype (late generation). Table S11 in File S1 - GO GSEA in transcriptomics dataset, enriched in invasive phenotype (early generation). Table S12 in File S1 - GO GSEA in transcriptomics dataset, enriched in angiogenic phenotype (late generation). Table S13 in File S1– Expression signal log2 ratios for identified proteins in Table 2. Table S14 in File S1– Expression signal log2 ratios for identified transcripts in Table 3.(XLS)  Click here for additional data file
Genes (16): AAK1, ADCY5, APOA5, CDC42BPB, ITPKA, ITSN1, MBP, MLH1, RBMX, RRAGB, TBX15, TENM2, TNPO1, TRPM8, TSSC4, XYLT2

Column: pone.0068288.s001.xls-S3-Unnamed_2
Genes (394): ABCA7, ABLIM3, ACER1, ACTL6B, ADA2, ADAMTS16, ADCY2, ADCY8, ADCY9, ADCYAP1, ADHFE1, AIFM3, AKNAD1, ALAD, ALDOC, ALOX15, ALOX5, ALPL, AMIGO3, AMZ1, ANGPT1, ANGPTL6, ANK1, AOX1, AP5Z1, APOBEC1, ARHGEF19, ASXL3, ATL2, ATP2B1, ATP2B2, ATP2B3, ATP8B3, ATRNL1, BANF2, BASP1, BCAS1, BNC1, BRINP3, BSN, C10orf120, C10orf71, C1QTNF4, C3, CA3, CABP1, CACNA1I, CACNA2D3, CACNB2, CACNG2, CACNG3, CADPS, CADPS2, CALB2, CAMK2B, CAMK2G, CAMK2N1, CAMKV, CARD6, CASP10, CCDC136, CCKBR, CCL16, CCR7, CD177, CD247, CD300LF, CD74, CDH10, CDH8, CETN1, CHCHD10, CHGB, CHST9, CIB2, CIMAP1C, CITED2, CLDN4, CMIP, CMYA5, CNGA3, CNKSR2, CPLANE2, CRP, CRTAC1, CRYAB, CTSH, CTSS, CXCL10, CXCL14, CYB561A3, CYP2A13, CYP2S1, DBH, DCBLD1, DENND2D, DEPDC4, DIO2, DISC1, DNAH3, DRC3, DRD5, DYNC1I1, DYNLRB2, EFEMP1, EFHB, EIF2S3, ELAVL4, EMX2, ENTPD2, EPB41L3, EPHX4, EPPK1, ERG, ESYT3, EVI5, FAM107A, FAM81A, FBXL16, FBXO31, FBXO41, FBXW10, FEZF2, FGF13, FGF9, FIGLA, FLNC, FMOD, FN3K, FOXP1, FOXP4, FRMPD4, GABRD, GABRG2, GAD1, GAD2, GALNT15, GCA, GDAP1L1, GFRA3, GJB6, GNAO1, GNG13, GNG3, GPC5, GPR148, GPR158, GPR22, GPR37, GPR63, GPR85, GPRASP1, GRM3, GRM5, GRM7, GUCA1B, GYPE, H1-3, HAPLN3, HCN2, HOXB9, HPCAL4, HPR, HS3ST2, HS3ST4, HSPB2, HTR1E, HTR2C, HYDIN, ID1, IFT140, IGF1, IL10, IL13RA2, IRF4, ITIH3, ITPR1, KALRN, KCNAB1, KCND3, KCNE5, KCNJ3, KCNK3, KCNN2, KCNQ2, KCNS3, KCTD4, KIT, KRT13, LAIR1, LAMP5, LGI1, LIX1, LMO3, LRCH4, LRFN2, LRFN5, LRP1B, LRRC2, LRRC4C, LTF, LYZL4, MAG, MAGEE1, MBNL2, MBP, MGST1, MICA, MLIP, MLN, MLPH, MOBP, MOV10L1, MPIG6B, MRGPRX2, NAALAD2, NAV1, NDRG2, NEBL, NEFH, NEFL, NEFM, NEGR1, NEUROD1, NEUROD6, NGEF, NIT2, NMUR1, NODAL, NOX1, NR4A2, NRGN, NRXN3, NTN3, NUGGC, OCIAD2, OLFM1, OLFML2A, OR2H1, OR4E2, OR5C1, OR7G3, ORM1, OXCT2, PACSIN1, PAK3, PAK5, PAMR1, PAPLN, PCDH10, PCNX3, PCSK6, PDK1, PHACTR3, PI4K2A, PIK3R6, PLA2G7, PLAGL1, PLCG2, PLD4, PLP1, PLSCR4, PMCH, PNMA5, POMC, PPP1R12B, PPP1R1A, PPP2R3A, PPP3CA, PRKCB, PRKCE, PRPF31, PRX, PSIP1, PTCHD1, PTGDS, PTPRD, PVALB, PXMP4, RAB12, RAPGEF5, RASGRF1, RASL12, RBFOX1, RBKS, REG3G, RELN, RENBP, RFTN1, RGS10, RGS7, RNF150, RP1, RPL9, RPRM, RSPH9, RSPO3, RSPO4, SCN10A, SCN2A, SCRT1, SEMA4G, SEPTIN4, SERPINF1, SH3GL2, SH3GL3, SHOC1, SHTN1, SIRPB2, SLC24A5, SLC25A30, SLC32A1, SLC35F3, SLC38A1, SLC39A12, SLC6A2, SLCO1C1, SLITRK4, SLITRK5, SMARCA2, SMTNL1, SNAP25, SNCA, SNCB, SNRPA1, SOX5, SPMIP6, SPOCK3, SPTBN2, SPTBN4, SRMS, SSTR1, ST6GAL1, ST6GALNAC5, ST7L, STAC, STMN2, SV2B, SYN2, SYT12, SYT2, TAC3, TACR3, TAFA1, TAFA2, TAMALIN, TBR1, TDRD9, TENM4, TIMP3, TLR9, TMEFF2, TMEM176A, TMEM74, TMEM74B, TNFAIP8, TNFRSF1B, TNFSF14, TNK2, TNNC2, TPD52L3, TRIM54, TSGA10, TSNARE1, TSPY1, TTC39A, TTC9B, TTL, TUSC3, UBR3, UGT1A8, UGT2A1, UGT2B4, UNC13C, UNC79, USF3, USH1G, USP2, USP54, USP6, VCAM1, VPREB1, VSNL1, WDR5B, WNK3, YPEL3, ZC3H12A, ZFPM1, ZNF319, ZNF365, ZNF385B, ZNF488, ZNF536, ZSCAN4

Column: pone.0068288.s001.xls-S4-Unnamed_2
Genes (103): A2M, ACAP2, ADGRG2, ADM, AGPAT2, AKT1S1, ART3, ATP8B2, BPIFB1, CAPN6, CBLN4, CCL2, CDC27, CDK5RAP2, CDKAL1, CHD7, CHI3L1, CHRDL1, CNN2, COTL1, CPM, CRISP2, CYP26A1, ELMOD2, EML5, FKBPL, FZD6, GALNT5, GNAT3, GYPC, H1-7, HBG1, HNRNPA0, HS3ST5, ID4, IGFBP3, IRAK1, ITGB5, JAG2, KCND2, KCNE3, KCNE4, KCNIP1, KDELR1, KLK5, LGALS3BP, LGI2, LOXL4, LRCH3, LRRC1, LSS, MAGEA3, MAMDC2, MED24, MICB, MOXD1, NANP, NCSTN, NDRG2, NID1, NPTX2, OBI1, OTUD5, P3H2, PARVB, PDGFRA, PHLDA2, PIP5K1B, PLAUR, POLI, PRAME, PXDC1, RGPD1, RPL7A, SAMD7, SCAND1, SCARF2, SEMA3A, SERPINB8, SERPINH1, SERTAD4, SIRT2, SNAP23, SNTB1, SOCS4, SORCS1, SORCS3, SULF2, SYNC, TAX1BP3, TGFA, THEMIS2, TMED9, TNFRSF1A, TP53I11, TRMU, UAP1, UBE2G2, UBQLN4, WAPL, WWTR1, ZNF652, ZNF664

Column: pone.0068288.s001.xls-S13-Unnamed_0
Genes (21): ALDOC, BCAS1, BSN, CAMKV, CROCC, GNAO1, GPR37, ITPR1, LGI1, MAG, MBP, NDRG2, NEFH, NEFL, NEFM, NEGR1, NFASC, PDK1, SEPTIN4, SYN2, SYT2

Column: pone.0068288.s001.xls-S14-Supplementary_table_14_Table_3_identified_transcripts_with_signal_log2_ratios
Genes (30): A2M, ANO5, ANXA2, ANXA5, BHLHE40, CALD1, CALU, CANX, CKAP4, CRIP2, DNAJB11, EPN2, GANAB, GAPDH, KLC3, LTAP1, MCCC2, MLEC, MSN, P4HB, PDIA3, PDIA4, PDIA6, PRKCSH, PYCR1, RBM19, SCARB2, SLC16A1, VAV3, YBX1

Column: pone.0068288.s004.xls-Meta_analysis_Rank_Product-Unnamed_2
Caption: pairs, q = 83.9%, angiogenic vs invasive top 20 pairs, q = 78.1%, see **File S4**  Rank Product meta-analysis results of proteomics and transcriptomics data for the Rat Brain Model samples. (XLS)  Click here for additional data file
Genes (25): ANXA1, ANXA2, APOA5, ATAD1, BCAS1, CALD1, CALU, CHD7, EPN2, FZD6, IGFBP3, ITIH3, KALRN, LGI3, MAVS, MBP, MCCC2, NEFL, RRAGB, SMOC1, TRPM8, TSSC4, UNC5C, VAV3, XYLT2

Column: pone.0068288.s004.xls-RankProductLogRatios-Unnamed_2
Genes (34): ADCY9, ADO, APOA5, ATAD1, BCAS1, CALU, CAMKV, FZD6, GPR37, GSTM5, HCN2, IGFBP3, ITIH3, ITPR1, KALRN, LGI1, LGI3, MAG, MAVS, MBP, NEFL, NEFM, NFASC, PYGM, RELN, SEPTIN4, SLC32A1, SMOC1, SYT2, TAMALIN, TRPM8, TSSC4, VAV3, XYLT2

Column: pone.0068288.s004.xls-RankProductLogRatios-Unnamed_3
Genes (54): A2M, AOX1, APOA5, ATAD1, ATP2B3, BASP1, BCAS1, BHLHE40, CADPS, CALU, CAMKV, CD22, CNKSR2, DYNC1I1, EIF3A, FZD6, GAD2, GNG3, GPR37, GRM3, GSTM5, H2BC1, HCN2, HPCAL4, IGFBP3, ITIH3, ITPR1, KALRN, LGI1, LGI3, MBP, NEFL, NFASC, PACSIN1, PDGFRA, PLP1, PPP3CA, RELN, SEPTIN4, SH3GL2, SLC32A1, SLC67A1, SMOC1, SNAP25, SNCA, SPTBN2, SYT2, TAMALIN, TRPM8, TSSC4, VAV3, VSNL1, XYLT2, ZNF365

Column: pone.0068288.s004.xls-Pairwise_log2_ratios-Unnamed_1
Genes (969): AAK1, AASS, ABCA7, ABCB4, ABCB7, ABCB9, ABCC12, ABCC5, ABCC8, ABCD3, ABCF1, ABCG2, ABI1, ABL1, ABT1, ACAD9, ACAT1, ACLY, ACMSD, ACSL3, ACSL4, ACSL6, ACTG1, ACTN1, ACTN4, ADAR, ADCY3, ADCY4, ADCY5, ADCY6, ADCY9, ADD1, ADD2, ADGRL1, ADH7, ADNP, ADO, AGK, AGRN, AHI1, AIFM1, AIRE, AKAP4, AKAP5, AKAP6, ALCAM, ALDH18A1, ALDH2, ALDH5A1, ALDOA, ALDOC, ALMS1, AMPH, ANK3, ANKS6, ANXA1, ANXA2, ANXA3, ANXA4, ANXA5, ANXA6, AP2A1, AP2A2, AP2B1, AP2M1, AP2S1, AP3B2, APBA1, APC, APOA5, APOM, AQP1, AQP4, AQR, ARF3, ARL6IP5, ARL8B, ARPC2, ARPC3, ARPC4, ARSD, ARSG, ASB2, ASCL2, ASPM, ASXL1, ATAD1, ATG9A, ATL1, ATN1, ATP4A, ATP5ME, ATP5MG, ATP5MK, ATP5PD, ATP5PF, ATP5PO, ATP6AP2, ATP6V0C, ATP6V1C1, ATP6V1D, ATP6V1F, ATP7B, ATP9B, ATXN2, BABAM2, BACE1, BAG5, BAZ1A, BCAR1, BCAS1, BDH1, BIN1, BIN2, BIN3, BIRC6, BLMH, BOC, BRCA1, BRCA2, BRWD1, BSN, BTAF1, BTBD2, BTNL2, C1QBP, C6orf58, CABP1, CALD1, CALR, CALU, CAMKV, CAND1, CAND2, CAP1, CARD9, CAV1, CBLB, CCDC8, CCN5, CCS, CD101, CD47, CD81, CD9, CD99, CDC20, CDC42, CDC42BPB, CDC42BPG, CDC5L, CDC73, CDK17, CDK2, CDS2, CDT1, CEND1, CEP55, CFDP1, CFTR, CHD1, CHD3, CHD4, CHD5, CHD7, CHGB, CHP1, CHST7, CIMAP1A, CKAP4, CKAP5, CLIC4, CLIP2, CLPB, CMC1, CMC2, CNGA1, CNN3, CNR1, CNTN1, CNTN2, CNTN3, CNTN4, COA1, COL4A3, COPB1, COQ5, COX5A, COX5B, COX6C, COX7C, CPLX2, CPNE3, CPNE4, CPNE6, CPNE8, CPSF4, CPT1A, CPT1C, CPT2, CRIP2, CROCC, CRYAB, CSF1, CSMD3, CSRP1, CSTF2, CTBP1, CTBP2, CTDP1, CYB5A, CYB5B, CYCS, DAAM1, DAD1, DAPK3, DBNL, DCPS, DCTN2, DCTN4, DCX, DDAH1, DDOST, DDR2, DDX20, DDX46, DDX47, DDX52, DECR1, DFFB, DGKB, DGKI, DHX30, DHX33, DHX38, DIDO1, DIP2C, DLD, DLG1, DLG2, DLG3, DLG4, DMXL2, DNAH12, DNAH9, DNASE1, DNM1L, DNM2, DOCK6, DOCK9, DPF3, DPP10, DPP4, DRD2, DRD4, DSCAM, DSTYK, DTNA, DUOX1, DUOX2, DYNC1H1, EAF2, EBF1, ECH1, ECM1, EEF2, EGF, EGFL8, EGFR, EHD3, ELOA, EPHA3, EPHA4, EPHA5, EPHB6, EPN2, ERAP1, ERBB2, ERBB3, ERBB4, ERC2, ESPL1, ETFA, ETFB, EVPL, EXOC2, EXOC3, EXOC4, FABP7, FAF1, FAF2, FAIM2, FAM162A, FARP1, FASTK, FAT2, FBXO10, FBXO6, FCRLA, FGFR1, FGL2, FIS1, FLNA, FLOT1, FLOT2, FN1, FOXP3, FSCN1, FURIN, FUS, FUT1, FUT4, FXYD1, FXYD6, FZD6, GAK, GALK2, GANAB, GAS7, GATD3, GATM, GDAP1, GDF10, GDF15, GDF5, GET1, GFAP, GFM1, GFPT2, GGN, GHDC, GIPC1, GIT1, GLDN, GNA11, GNA13, GNA15, GNAI2, GNAI3, GNAO1, GNAQ, GNAZ, GOLM1, GP2, GPD2, GPHN, GPM6A, GPM6B, GPR37, GRB10, GRB2, GRIA2, GRIA3, GRID2, GRIK4, GRIK5, GRIN1, GRIP1, GRIP2, GRK4, GRK5, GSK3B, GSTA5, GSTM5, GSTP1, GTF2B, GUCY2F, H2AX, HABP2, HADHA, HADHB, HAGH, HAS2, HBD, HCFC1, HCN1, HCN2, HCN3, HCN4, HIPK4, HK1, HMCN1, HMGCL, HOOK2, HPCA, HPRT1, HSD17B10, HSPA5, HSPA9, HSPB1, ICAM5, IDE, IDH3A, IDH3B, IDH3G, IGF1R, IGFBP3, IGFBP5, IGSF8, IL25, IL6R, IMMT, IMPA1, INSR, INSRR, IPO13, IPO8, ITIH3, ITM2C, ITPKA, ITPKB, ITPKC, ITPR1, ITPR3, ITSN1, IVD, JAK2, JAK3, JAM3, JPH3, KALRN, KAT6A, KAT8, KCNA1, KCNA2, KCNA6, KCNC3, KCNH4, KCNJ12, KCNK3, KCNQ2, KCNS1, KEAP1, KIF17, KIF1B, KIF1C, KIF2A, KIF2C, KIF3C, KIFAP3, KLC3, KLF6, KNTC1, KPNB1, KYNU, L1CAM, LAMA2, LAMB3, LARGE1, LASP1, LAT2, LBP, LDHA, LDHB, LETM1, LGI1, LGI3, LIMK1, LIMK2, LIN7A, LIN7C, LRBA, LRIG1, LRP1, LRP2, LRRC7, LRRN1, LRRN3, LSAMP, LUZP1, LY6H, LYN, LYST, LZTS1, LZTS2, MACF1, MAF, MAG, MAGI2, MAP1A, MAP1B, MAP2, MAP4, MAPK8IP1, MAPK8IP3, MAPT, MARK1, MAST1, MATR3, MAVS, MBP, MCAT, MCCC2, MCF2L, MCM2, MDN1, MEFV, MEP1A, MFN2, MGAT3, MGAT5, MGLL, MGRN1, MIB2, MIF, MINK1, MKNK1, MLH1, MLLT3, MMP11, MMRN2, MOG, MSH2, MSLN, MTCH2, MTDH, MTFP1, MTOR, MTX1, MTX2, MVP, MXRA5, MYBPH, MYH10, MYH7, MYH9, MYLK2, MYO1B, MYO1D, MYO3A, MYO5A, MYO5B, MYO6, MYO9B, MYOCD, MYRIP, MYT1L, NBN, NCAM2, NCAN, NCLN, NCOA2, NCOA5, NCOR1, NDE1, NDRG2, NDRG4, NDST1, NEDD4, NEFH, NEFL, NEFM, NEGR1, NEO1, NFASC, NFS1, NGLY1, NHERF1, NLGN2, NLGN3, NLRP6, NME1, NOL8, NOLC1, NONO, NOS1, NOS3, NOX3, NPHS1, NPTN, NPTX1, NPTXR, NPW, NR0B1, NR1H3, NR1I3, NR2C2, NRCAM, NRDC, NRG1, NRG2, NRP2, NSD1, NSF, NTM, NUB1, NUCB1, NUF2, NUMA1, NUMBL, NUP88, NXF1, OBSCN, OGT, OLFM1, OMG, OPA1, OPA3, OPCML, OPRD1, OS9, OTUB1, OXCT1, OXSR1, P4HB, PA2G4, PACS1, PADI3, PAFAH1B1, PANX2, PARK7, PARP1, PAXBP1, PCBP2, PCCA, PCDH1, PCDH8, PCSK1, PDCD6, PDE2A, PDE3A, PDE4B, PDGFB, PDIA3, PDIA4, PDIA6, PDK1, PDK2, PDK3, PDP1, PDZD2, PEBP1, PEF1, PELO, PER1, PEX5L, PGAM1, PGK1, PHB2, PHF2, PHGDH, PHKG2, PHLPP1, PI4KA, PI4KB, PIK3R2, PKHD1, PKN1, PKN2, PKP1, PLAAT3, PLCB1, PLCB3, PLCB4, PLCE1, PLCG1, PLD1, PLIN1, PLK2, PLLP, PLPP3, PLVAP, PMPCB, PNMA1, PPIB, PPIF, PPP1CA, PPP1R12A, PPP1R3A, PPP4R1, PRDM2, PRDM5, PRDX1, PRDX2, PRDX3, PRDX5, PRDX6, PRG4, PRKDC, PRRC2A, PSD3, PSIP1, PSMF1, PTGIS, PTK2, PTPN2, PTPRA, PURA, PURB, PYCR2, PYGB, PYGL, PYGM, QDPR, RAB10, RAB14, RAB18, RAB1A, RAB21, RAB2A, RAB35, RAB3A, RAB4A, RAB5A, RAB5C, RAB6B, RAC1, RAD50, RAF1, RAI14, RALA, RAN, RAP2B, RASA1, RASD1, RBL2, RBM19, RBM34, RBMX, RCN2, RECK, RELN, RENBP, RERE, RFX5, RGS12, RGS14, RGS7, RGS8, RHOA, RHOB, RHOG, RHOT1, RHOT2, RIBC1, RIC8A, RIMS2, RIPK3, RNF20, RNF40, ROCK2, RPA2, RPTOR, RRAGB, RRAS2, RTN4, RUFY3, RUNX1, S100A6, S100B, S1PR2, S1PR5, SAMM50, SAP30, SCG2, SCN2A, SCN2B, SCN3B, SCN4A, SCP2, SELENOS, SEPTIN3, SEPTIN4, SEPTIN5, SEPTIN6, SEPTIN7, SEPTIN9, SERPINE1, SF3B1, SF3B2, SFRP4, SFXN1, SFXN3, SGCD, SGIP1, SGPL1, SGPP1, SGTA, SHBG, SHC3, SHROOM2, SIRT2, SKP1, SLC12A7, SLC24A2, SLC25A27, SLC30A1, SLC32A1, SLC44A1, SLC44A4, SLIT1, SLIT2, SLIT3, SLK, SMC3, SMOC1, SMS, SMU1, SNAP91, SND1, SNPH, SOCS1, SOCS2, SON, SORBS3, SOS1, SOX11, SPAG1, SPECC1L, SPEG, SPEN, SPTAN1, SPTBN1, SRC, SRCIN1, SRRM2, SRRT, SRSF4, SSB, SSX2IP, STK3, STK39, STMN1, STS, STT3A, STX17, STX1A, STX4, STX6, STX7, SURF1, SV2A, SV2B, SYCP1, SYCP2, SYN1, SYN2, SYN3, SYNC, SYNE1, SYNE2, SYNJ1, SYNM, SYNPO, SYNPR, SYT1, SYT11, SYT2, SYT7, SYT8, SYTL5, TAMALIN, TAOK1, TAOK3, TAP1, TAP2, TBCB, TBCEL, TBX15, TBX5, TECR, TENM2, TERT, TESK1, TESK2, TET1, TF, TFR2, TGFB3, TGM3, THY1, TIAM1, TIMM10, TIMM13, TIMM50, TIMM9, TKT, TLN1, TLN2, TLR4, TMED2, TMEM204, TMOD2, TNIK, TNIP2, TNKS, TNNT3, TNPO1, TNPO2, TOMM20, TOMM22, TOMM40, TP53BP2, TPD52L2, TPM4, TPST2, TRAK1, TRDN, TREX2, TRIM3, TRIM33, TRIP12, TRPC4, TRPM4, TRPM8, TRPV2, TRPV4, TSC2, TSKS, TSPAN2, TSSC4, TSSK2, TTBK2, TTC3, TTL, TUFM, TULP4, TWF1, TXNL1, TXNRD1, UBA1, UBE2N, UBE4A, UBE4B, UBTF, UBXN1, UCHL1, UCN, UCP2, ULK1, UNC5C, UNC5D, UQCRC1, UQCRC2, UTP3, VAMP2, VAMP8, VAPA, VAPB, VAV1, VAV3, VAX2, VCAM1, VCAN, VDAC3, VGF, VLDLR, VPS18, VPS36, VPS52, WAS, WASF1, WASF2, WDR1, WDR7, WFS1, WHRN, WNK1, WT1, XDH, XRN2, XYLB, XYLT2, ZBTB9, ZMYM3, ZNF280D, ZNFX1, ZP4, ZYX

Column: pone.0068288.s002.txt--Gene_Symbol
Caption: no E-MTAB-1185. The normalized data matrix for the quantitative proteomics data is available in **File S2**  Preprocessed and normalized Rat Brain Model proteomics data set. (TXT)  Click here for additional data file
Genes (1116): AAK1, AASS, ABCA7, ABCB4, ABCB7, ABCB8, ABCB9, ABCC12, ABCC5, ABCC8, ABCD3, ABCF1, ABCG2, ABI1, ABL1, ABT1, ACAD9, ACAT1, ACE, ACLY, ACMSD, ACOT2, ACOT7, ACOT9, ACSL3, ACSL4, ACSL6, ACTG1, ACTN1, ACTN4, ACYP2, ADAR, ADCY3, ADCY4, ADCY5, ADCY6, ADCY9, ADD1, ADD2, ADGRL1, ADH7, ADNP, ADO, AGK, AGRN, AHI1, AIFM1, AIRE, AKAP4, AKAP5, AKAP6, AKAP9, ALCAM, ALDH18A1, ALDH1L1, ALDH2, ALDH5A1, ALDOA, ALDOC, ALMS1, AMPH, ANK2, ANK3, ANKS6, ANXA1, ANXA2, ANXA3, ANXA4, ANXA5, ANXA6, AP2A1, AP2A2, AP2B1, AP2M1, AP2S1, AP3B2, APBA1, APC, APOA5, APOE, APOM, AQP1, AQP4, AQR, ARF3, ARL6IP5, ARL8B, ARPC2, ARPC3, ARPC4, ARSD, ARSG, ASB2, ASCL2, ASH1L, ASPM, ASTN1, ASXL1, ATAD1, ATG9A, ATL1, ATN1, ATP4A, ATP5F1E, ATP5ME, ATP5MG, ATP5MK, ATP5PD, ATP5PF, ATP5PO, ATP6AP2, ATP6V0A1, ATP6V0C, ATP6V1C1, ATP6V1D, ATP6V1F, ATP7B, ATP9B, ATRX, ATXN2, BABAM2, BACE1, BAG5, BANF1, BAZ1A, BAZ2B, BCAR1, BCAS1, BDH1, BEX2, BIN1, BIN2, BIN3, BIRC6, BLMH, BMP6, BOC, BRCA1, BRCA2, BRSK1, BRWD1, BSN, BTAF1, BTBD2, BTNL2, C1QBP, C6orf58, CABP1, CALD1, CALR, CALU, CAMKV, CAND1, CAND2, CAP1, CAPZB, CARD9, CAV1, CBLB, CCDC8, CCN5, CCS, CD101, CD47, CD59, CD81, CD9, CD99, CDC20, CDC37, CDC42, CDC42BPB, CDC42BPG, CDC5L, CDC73, CDK17, CDK2, CDS2, CDT1, CECR2, CEND1, CEP55, CFDP1, CFTR, CHD1, CHD3, CHD4, CHD5, CHD7, CHGB, CHMP3, CHP1, CHST7, CIMAP1A, CKAP4, CKAP5, CLIC4, CLIP2, CLPB, CMC1, CMC2, CNGA1, CNN3, CNR1, CNTN1, CNTN2, CNTN3, CNTN4, COA1, COL4A3, COPB1, COQ5, COX5A, COX5B, COX6C, COX7B, COX7C, CPLX1, CPLX2, CPNE3, CPNE4, CPNE6, CPNE8, CPSF4, CPT1A, CPT1C, CPT2, CRIP2, CRLF2, CROCC, CRYAB, CRYM, CSF1, CSMD3, CSNK2B, CSPG4, CSPG5, CSRP1, CSTF2, CTBP1, CTBP2, CTDP1, CUBN, CYB5A, CYB5B, CYCS, DAAM1, DAD1, DAPK3, DBNL, DCPS, DCTN2, DCTN4, DCX, DDAH1, DDOST, DDR2, DDX20, DDX46, DDX47, DDX52, DECR1, DFFB, DGKB, DGKI, DHRS4, DHX30, DHX33, DHX38, DIDO1, DIP2C, DLD, DLG1, DLG2, DLG3, DLG4, DMXL2, DNAH12, DNAH9, DNASE1, DNM1L, DNM2, DNMT1, DOCK6, DOCK9, DPF3, DPP10, DPP4, DRD2, DRD4, DSCAM, DSTYK, DTNA, DUOX1, DUOX2, DUS1L, DYNC1H1, EAF2, EBF1, ECH1, ECM1, EEF1A1, EEF1G, EEF2, EGF, EGFL8, EGFR, EGLN1, EHD3, ELOA, ENPP2, ENSA, EPHA3, EPHA4, EPHA5, EPHB6, EPN2, ERAP1, ERBB2, ERBB3, ERBB4, ERC2, ESF1, ESPL1, ETFA, ETFB, EVPL, EXOC2, EXOC3, EXOC4, EXOC5, FABP7, FAF1, FAF2, FAIM2, FAM162A, FARP1, FAS, FASTK, FAT2, FBXO10, FBXO6, FCRLA, FGFR1, FGL2, FHL1, FIS1, FLNA, FLOT1, FLOT2, FN1, FOLH1, FOXP3, FOXQ1, FSCN1, FURIN, FUS, FUT1, FUT4, FXYD1, FXYD6, FZD6, GAK, GALK2, GANAB, GAS7, GATD3, GATM, GCSH, GDAP1, GDF10, GDF15, GDF5, GET1, GFAP, GFM1, GFPT2, GGN, GHDC, GIPC1, GIT1, GLDN, GLRA3, GNA11, GNA13, GNA15, GNAI1, GNAI2, GNAI3, GNAO1, GNAQ, GNAS, GNAT3, GNAZ, GOLM1, GON4L, GP2, GPC1, GPD2, GPHN, GPM6A, GPM6B, GPR37, GPRASP1, GPSM1, GRB10, GRB2, GRIA1, GRIA2, GRIA3, GRID2, GRIK4, GRIK5, GRIN1, GRIP1, GRIP2, GRK4, GRK5, GSK3B, GSTA3, GSTA5, GSTM1, GSTM4, GSTM5, GSTP1, GTF2B, GUCY2C, GUCY2D, GUCY2F, H2AX, HABP2, HADHA, HADHB, HAGH, HAS2, HBD, HCFC1, HCN1, HCN2, HCN3, HCN4, HIPK4, HK1, HMCN1, HMGB1, HMGB2, HMGCL, HMGN2, HOOK2, HPCA, HPRT1, HSD17B10, HSPA5, HSPA9, HSPB1, ICAM5, IDE, IDH3A, IDH3B, IDH3G, IFRD1, IGF1R, IGFBP3, IGFBP5, IGSF8, IL25, IL6R, IMMT, IMPA1, INSR, INSRR, IPO13, IPO8, ITIH3, ITM2C, ITPKA, ITPKB, ITPKC, ITPR1, ITPR2, ITPR3, ITSN1, IVD, JAK2, JAK3, JAM3, JPH3, KALRN, KAT6A, KAT8, KCNA1, KCNA2, KCNA6, KCNB1, KCNC3, KCNH4, KCNIP3, KCNJ12, KCNK3, KCNN1, KCNQ2, KCNS1, KEAP1, KHSRP, KIF17, KIF1B, KIF1C, KIF2A, KIF2C, KIF3C, KIFAP3, KLC3, KLF6, KMT2C, KNG1, KNTC1, KPNB1, KYNU, L1CAM, LAMA2, LAMB2, LAMB3, LARGE1, LASP1, LAT2, LBP, LDHA, LDHB, LETM1, LGI1, LGI3, LIMK1, LIMK2, LIN7A, LIN7C, LMNB1, LRBA, LRIG1, LRP1, LRP2, LRRC7, LRRN1, LRRN3, LSAMP, LUZP1, LY6H, LYN, LYST, LZTS1, LZTS2, MACF1, MAF, MAG, MAGI2, MAP1A, MAP1B, MAP2, MAP4, MAPK8IP1, MAPK8IP3, MAPT, MARK1, MAST1, MATR3, MAVS, MBP, MCAT, MCCC2, MCF2L, MCM2, MDN1, MEFV, MEP1A, MFN2, MGAT3, MGAT5, MGLL, MGRN1, MIB2, MIF, MINK1, MKNK1, MLH1, MLLT3, MMP11, MMP2, MMP24, MMRN2, MOG, MPP2, MSH2, MSLN, MT-ATP8, MT-CO2, MTCH1, MTCH2, MTDH, MTFP1, MTOR, MTX1, MTX2, MUC16, MUC2, MUC5B, MVP, MXRA5, MYADM, MYBPH, MYH10, MYH14, MYH7, MYH9, MYL6, MYLK2, MYO1B, MYO1D, MYO3A, MYO5A, MYO5B, MYO6, MYO9B, MYOCD, MYRIP, MYT1L, NBN, NCALD, NCAM1, NCAM2, NCAN, NCLN, NCOA2, NCOA5, NCOR1, NDE1, NDRG2, NDRG4, NDST1, NEDD4, NEFH, NEFL, NEFM, NEGR1, NEO1, NF1, NFASC, NFKBIL1, NFS1, NGLY1, NHERF1, NLGN2, NLGN3, NLRP6, NME1, NME2, NOL8, NOLC1, NONO, NOS1, NOS3, NOX3, NPHS1, NPTN, NPTX1, NPTXR, NPW, NR0B1, NR1H3, NR1I2, NR1I3, NR2C2, NRCAM, NRDC, NRG1, NRG2, NRP2, NSD1, NSF, NTM, NUB1, NUCB1, NUF2, NUMA1, NUMBL, NUP88, NXF1, OBSCN, OGT, OLFM1, OMG, OPA1, OPA3, OPCML, OPRD1, OS9, OTUB1, OXCT1, OXR1, OXSR1, P4HA1, P4HB, PA2G4, PABPC1, PACS1, PADI3, PAFAH1B1, PANX2, PARD3, PARD3B, PARK7, PARP1, PAXBP1, PCBP2, PCCA, PCDH1, PCDH8, PCLO, PCSK1, PDCD6, PDE2A, PDE3A, PDE4B, PDE4D, PDGFA, PDGFB, PDIA3, PDIA4, PDIA6, PDK1, PDK2, PDK3, PDP1, PDZD2, PDZK1, PEBP1, PEF1, PELO, PER1, PEX5L, PGAM1, PGK1, PHB1, PHB2, PHF2, PHGDH, PHKG2, PHLPP1, PI4KA, PI4KB, PIK3R2, PKHD1, PKN1, PKN2, PKP1, PLAAT3, PLCB1, PLCB3, PLCB4, PLCE1, PLCG1, PLD1, PLEC, PLIN1, PLK1, PLK2, PLLP, PLPP3, PLVAP, PMPCB, PNMA1, PON2, POTEA, PPIA, PPIB, PPIF, PPP1CA, PPP1R12A, PPP1R3A, PPP4R1, PRDM2, PRDM5, PRDX1, PRDX2, PRDX3, PRDX5, PRDX6, PRG4, PRKDC, PROS1, PRRC2A, PSD3, PSIP1, PSMF1, PTGIS, PTK2, PTPN2, PTPRA, PTPRF, PURA, PURB, PYCR2, PYGB, PYGL, PYGM, QDPR, RAB10, RAB12, RAB13, RAB14, RAB18, RAB1A, RAB21, RAB2A, RAB35, RAB3A, RAB4A, RAB5A, RAB5C, RAB6A, RAB6B, RAC1, RAD50, RAF1, RAI14, RALA, RAN, RAP1B, RAP2B, RASA1, RASD1, RBL2, RBM19, RBM34, RBMX, RCN2, RECK, REEP6, RELN, RENBP, RERE, RFX5, RGS12, RGS14, RGS7, RGS8, RHOA, RHOB, RHOG, RHOT1, RHOT2, RIBC1, RIC8A, RIMS1, RIMS2, RIPK3, RNASE1, RNF20, RNF40, ROBO1, ROCK2, RPA2, RPL14, RPTOR, RRAGB, RRAS2, RRBP1, RTN1, RTN4, RUFY3, RUNX1, RYR2, S100A6, S100B, S1PR2, S1PR5, SAFB, SAMM50, SAP30, SCG2, SCN1A, SCN2A, SCN2B, SCN3B, SCN4A, SCP2, SELENOS, SEPTIN3, SEPTIN4, SEPTIN5, SEPTIN6, SEPTIN7, SEPTIN8, SEPTIN9, SERPINE1, SF3B1, SF3B2, SFRP4, SFTPD, SFXN1, SFXN3, SFXN5, SGCD, SGIP1, SGPL1, SGPP1, SGTA, SHBG, SHC3, SHROOM2, SIRPA, SIRT2, SIRT5, SKP1, SLC12A7, SLC24A2, SLC25A27, SLC30A1, SLC32A1, SLC44A1, SLC44A4, SLIT1, SLIT2, SLIT3, SLK, SMC1A, SMC3, SMOC1, SMS, SMU1, SNAP91, SND1, SNPH, SOCS1, SOCS2, SON, SORBS3, SOS1, SOX11, SPAG1, SPECC1L, SPEG, SPEN, SPTAN1, SPTBN1, SRC, SRCIN1, SRRM2, SRRT, SRSF4, SSB, SSX2IP, STAB2, STK3, STK39, STMN1, STS, STT3A, STX17, STX1A, STX4, STX6, STX7, SURF1, SV2A, SV2B, SYCP1, SYCP2, SYN1, SYN2, SYN3, SYNC, SYNE1, SYNE2, SYNJ1, SYNJ2, SYNM, SYNPO, SYNPR, SYNRG, SYT1, SYT11, SYT2, SYT7, SYT8, SYTL5, TAMALIN, TAOK1, TAOK3, TAP1, TAP2, TBCB, TBCEL, TBX15, TBX5, TECR, TENM2, TERT, TESK1, TESK2, TET1, TF, TFR2, TGFB3, TGM3, THY1, TIAM1, TIMM10, TIMM13, TIMM50, TIMM9, TJP3, TKT, TLN1, TLN2, TLR4, TMED2, TMEM204, TMOD2, TNIK, TNIP2, TNKS, TNNT3, TNPO1, TNPO2, TOMM20, TOMM22, TOMM40, TOP2A, TP53BP2, TPD52L2, TPM1, TPM3, TPM4, TPST2, TRAF3IP3, TRAK1, TRAP1, TRDN, TREX2, TRIM3, TRIM33, TRIP12, TRPC4, TRPM4, TRPM8, TRPV2, TRPV4, TRUB2, TSC2, TSKS, TSPAN2, TSSC4, TSSK2, TTBK2, TTC3, TTL, TUB, TUFM, TULP4, TWF1, TXNL1, TXNRD1, UBA1, UBE2N, UBE4A, UBE4B, UBTF, UBXN1, UCHL1, UCN, UCP2, ULK1, UNC5C, UNC5D, UQCRC1, UQCRC2, USH2A, UTP3, VAMP2, VAMP8, VAPA, VAPB, VAV1, VAV3, VAX2, VCAM1, VCAN, VDAC1, VDAC2, VDAC3, VGF, VLDLR, VPS18, VPS35, VPS36, VPS52, WAS, WASF1, WASF2, WDR1, WDR7, WFS1, WHRN, WNK1, WNK2, WT1, XBP1, XDH, XRN2, XYLB, XYLT2, ZBTB9, ZMYM3, ZNF280D, ZNFX1, ZP4, ZYX
